Paper: PMC2927103
Source: Rummagene, which extracts columns of genes from supplementary tables. Genes are given as human symbols even where the study used another organism, and not in the table's order.

Column: v1.xml-Table_2-Gene
Genes (23): EYA4, ACTC1, LMNA, DMD, TTN, TCAP, TNNT2, MYBPC3, SGCD, MYH6, VCL, TNNI3, ACTN2, TPM1, PLN, TMPO, DES, SCN5A, CSRP3, LDB3, MYH7, TNNC1, ABCC9

Column: v1.xml-Table_3-Gene
Genes (21): MYL2, ACTC1, ACTN2, LDB3, MYBPC3, MYH6, TTN, TPM1, CAV3, TNNT2, MYOZ2, PLN, MYH7, VCL, CSRP3, TNNI3, CALR3, TCAP, JPH2, MYLK2, MYL3

Column: v1.xml-Table_4-Gene
Genes (8): RYR2, TGFB3, DSG2, TMEM43, DSP, PKP2, DSC2, JUP
